Paper: PMC11704194 (part 2 of 6)
Gene lists read by software from the paper's tables and supplementary files (Rummagene). Names were converted to human gene symbols, whatever the organism studied; row order is not kept.

Column: 41421_2024_742_MOESM2_ESM.xlsx-Supplenebtary_Table_2d-1p36_12
Genes (1525): ABCA4, ABCD3, ABL2, ACADM, ACBD3, ACBD6, ACKR1, ACOT11, ACP6, ADAM15, ADAM30, ADAMTS4, ADAMTSL4, ADAR, ADCY10, ADGRB2, ADGRL2, ADGRL4, ADIPOR1, ADORA1, ADORA3, ADPRS, AGBL4, AGL, AGO1, AGO3, AGO4, AHCYL1, AHDC1, AIDA, AIM2, AIRIM, AK2, AK4, AK5, AKIRIN1, AKNAD1, AKR1A1, ALDH9A1, ALG14, ALG6, ALPL, ALX3, AMIGO1, AMPD1, AMPD2, AMY1A, AMY1B, AMY1C, AMY2A, AMY2B, ANGEL2, ANGPTL1, ANGPTL3, ANKRD13C, ANKRD34A, ANKRD35, ANKRD45, ANP32E, ANXA9, AP4B1, APCS, APH1A, APOA2, APOBEC4, AQP10, ARHGAP29, ARHGAP30, ARHGEF11, ARHGEF2, ARID1A, ARL8A, ARMH1, ARNT, ARPC5, ARTN, ASAP3, ASB17, ASH1L, ASPM, ASTN1, ATF3, ATF6, ATG4C, ATP1A1, ATP1A2, ATP1A4, ATP1B1, ATP2B4, ATP5IF1, ATP5PB, ATP6V0B, ATP6V1G3, ATP8B2, ATPAF1, ATXN7L2, AUNIP, AVPR1B, AXDND1, B3GALT2, B4GALT2, B4GALT3, BARHL2, BATF3, BCAN, BCAR3, BCAS2, BCL10, BCL2L15, BCL9, BEND5, BEST4, BGLAP, BLZF1, BMP8A, BMP8B, BNIPL, BOLA1, BPNT1, BRDT, BRINP2, BRINP3, BROX, BSDC1, BSND, BTBD19, BTBD8, BTF3L4, BTG2, C1QA, C1QB, C1QC, C1orf105, C1orf115, C1orf116, C1orf122, C1orf141, C1orf146, C1orf162, C1orf185, C1orf21, C1orf210, C1orf216, C1orf226, C1orf50, C1orf52, C1orf53, C1orf54, C1orf56, C1orf74, C1orf87, C1orf94, C2CD4D, C4BPA, C4BPB, C8A, C8B, CA14, CACHD1, CACNA1E, CACNA1S, CACYBP, CADM3, CAMK1G, CAMSAP2, CAP1, CAPN2, CAPN8, CAPZA1, CASQ1, CASQ2, CATSPER4, CC2D1B, CCDC163, CCDC17, CCDC18, CCDC181, CCDC185, CCDC190, CCDC24, CCDC28B, CCDC30, CCN1, CCT3, CD101, CD160, CD164L2, CD1A, CD1B, CD1C, CD1D, CD1E, CD2, CD244, CD247, CD34, CD46, CD48, CD52, CD53, CD55, CD58, CD5L, CD84, CDC14A, CDC20, CDC42, CDC42BPA, CDC42SE1, CDC7, CDC73, CDCA8, CDCP2, CDK18, CDKN2C, CELA3A, CELA3B, CELF3, CELSR2, CENPF, CENPL, CEP350, CEP85, CEPT1, CERS2, CFAP126, CFAP141, CFAP144, CFAP276, CFAP45, CFAP57, CFH, CFHR1, CFHR2, CFHR3, CFHR4, CFHR5, CGN, CHD1L, CHI3L1, CHI3L2, CHIA, CHIT1, CHRNB2, CHTOP, CIART, CIMAP2, CIMAP3, CITED4, CKS1B, CLCA1, CLCA2, CLCA4, CLCC1, CLDN19, CLIC4, CLK2, CLSPN, CMPK1, CNIH3, CNIH4, CNKSR1, CNN3, CNR2, CNTN2, COA7, COL11A1, COL16A1, COL24A1, COL8A2, COL9A2, COLGALT2, COP1, COPA, COQ8A, CPT2, CR1, CR1L, CR2, CRABP2, CRB1, CRCT1, CREB3L4, CREG1, CRNN, CRP, CRTC2, CRYBG2, CRYZ, CSDE1, CSF1, CSF3R, CSMD2, CSRP1, CTBS, CTH, CTPS1, CTSE, CTSK, CTSS, CTTNBP2NL, CYB561D1, CYB5R1, CYB5R5, CYP2J2, CYP4A11, CYP4A22, CYP4B1, CYP4X1, CYP4Z1, CZIB, DAB1, DAP3, DARS2, DBT, DCAF6, DCAF8, DCDC2B, DCLRE1B, DCST1, DCST2, DDAH1, DDR2, DDX20, DDX59, DEDD, DEGS1, DENND1B, DENND2C, DENND2D, DENND4B, DEPDC1, DHCR24, DHDDS, DHX9, DIO1, DIPK1A, DIRAS3, DISP1, DLGAP3, DMAP1, DMBX1, DMRTA2, DMRTB1, DNAH14, DNAI3, DNAI4, DNAJB4, DNAJC6, DNAJC8, DNALI1, DNASE2B, DNM3, DNTTIP2, DOCK7, DPH2, DPH5, DPM3, DPT, DPYD, DR1, DRAM2, DSTYK, DTL, DUSP10, DUSP12, DUSP23, DYNLT4, DYNLT5, DYRK3, E2F2, EBNA1BP2, ECE1, ECHDC2, ECM1, EDEM3, EDN2, EEIG2, EFCAB14, EFCAB7, EFNA1, EFNA3, EFNA4, EIF2B3, EIF2D, EIF3I, EIF4G3, ELAPOR1, ELAVL4, ELF3, ELK4, ELOA, ELOVL1, ENAH, ENSA, ENTREP3, EPB41, EPHA10, EPHA8, EPHB2, EPHX1, EPHX4, EPRS1, EPS15, EPS8L3, ERI3, ERICH3, ERMAP, ESRRG, ETNK2, ETV3, ETV3L, EVA1B, EVI5, EXO5, EXTL1, EXTL2, EYA3, F11R, F13B, F3, F5, FAAH, FABP3, FAF1, FAM110D, FAM151A, FAM163A, FAM167B, FAM177B, FAM20B, FAM76A, FAM78B, FASLG, FBXO28, FCAMR, FCER1A, FCER1G, FCGR1A, FCGR2A, FCGR2B, FCGR2C, FCGR3A, FCGR3B, FCMR, FCN3, FCRL1, FCRL2, FCRL3, FCRL4, FCRL5, FCRL6, FCRLA, FCRLB, FDPS, FGGY, FGR, FHL3, FIRRM, FLAD1, FLG, FLG2, FLVCR1, FMO1, FMO2, FMO3, FMO4, FMO5, FMOD, FNBP1L, FNDC5, FNDC7, FOXD2, FOXD3, FOXE3, FOXJ3, FPGT, FPGT-TNNI3K, FRRS1, FUBP1, FUCA1, FYB2, G0S2, GABPB2, GADD45A, GALE, GARIN4, GATAD2B, GBA1, GBP1, GBP2, GBP3, GBP4, GBP5, GBP6, GBP7, GCLM, GDAP2, GFI1, GIPC2, GJA4, GJA5, GJA8, GJA9, GJB3, GJB4, GJB5, GLIS1, GLMN, GLMP, GLRX2, GLUL, GMEB1, GNAI3, GNAT2, GNG12, GNG5, GNL2, GOLPH3L, GOLT1A, GON4L, GORAB, GPA33, GPATCH2, GPATCH3, GPATCH4, GPBP1L1, GPHRA, GPHRB, GPN2, GPR161, GPR25, GPR3, GPR37L1, GPR52, GPR61, GPR88, GPSM2, GPX7, GRHL3, GRIK3, GSTM1, GSTM2, GSTM3, GSTM4, GSTM5, GTF2B, GUCA2A, GUCA2B, H2AC18, H2AC19, H2AC20, H2AC21, H2BC18, H2BC21, H3-3A, H3C13, H3C14, H3C15, H4C14, H4C15, HAO2, HAPLN2, HAX1, HCN3, HCRTR1, HDAC1, HDGF, HECTD3, HENMT1, HEYL, HFM1, HHAT, HHIPL2, HIPK1, HIVEP3, HJV, HLX, HMCN1, HMGB4, HMGCL, HMGCS2, HMGN2, HNRNPR, HOOK1, HORMAD1, HP1BP3, HPCA, HPCAL4, HPDL, HRNR, HS2ST1, HSD11B1, HSD17B7, HSD3B1, HSD3B2, HSPA6, HSPG2, HTR1D, HYI, IARS2, ID3, IER5, IFI16, IFI44, IFI44L, IFI6, IFNLR1, IFT25, IGFN1, IGSF3, IGSF8, IGSF9, IKBKE, IL10, IL12RB2, IL19, IL20, IL22RA1, IL23R, IL24, IL6R, ILDR2, ILF2, INAVA, INKA2, INPP5B, INSL5, INSRR, INTS3, INTS7, IPO13, IPO9, IQCC, IQGAP3, IRF6, ISG20L2, ITGA10, ITGB3BP, ITLN1, ITLN2, ITPKB, IVL, IVNS1ABP, JAK1, JTB, JUN, KANK4, KCNA10, KCNA2, KCNA3, KCNC4, KCND3, KCNH1, KCNJ10, KCNJ9, KCNK2, KCNN3, KCNQ4, KCNT2, KCTD3, KDF1, KDM1A, KDM4A, KDM5B, KHDC4, KHDRBS1, KIAA0040, KIAA0319L, KIAA1614, KIF14, KIF21B, KIF2C, KIFAP3, KIRREL1, KISS1, KLF17, KLHDC8A, KLHDC9, KLHL12, KLHL20, KLHL27, KNCN, KPLCE, KPNA6, KPRP, KRTCAP2, KTI12, KYAT3, L1TD1, LAD1, LAMB3, LAMC1, LAMC2, LAMTOR2, LAMTOR5, LAPTM5, LAX1, LBR, LCE1A, LCE1B, LCE1C, LCE1D, LCE1E, LCE1F, LCE2A, LCE2B, LCE2C, LCE2D, LCE3A, LCE3B, LCE3C, LCE3D, LCE3E, LCE4A, LCE5A, LCE6A, LCK, LDLRAD1, LDLRAD2, LDLRAP1, LEFTY1, LEFTY2, LELP1, LEMD1, LENEP, LEPR, LEPROT, LGR6, LHX4, LHX8, LHX9, LIN28A, LIN9, LINGO4, LIX1L, LMNA, LMO4, LMOD1, LMX1A, LPAR3, LPGAT1, LRIF1, LRIG2, LRP8, LRRC39, LRRC40, LRRC41, LRRC42, LRRC52, LRRC7, LRRC71, LRRC8B, LRRC8C, LRRC8D, LRRIQ3, LRRN2, LSM10, LTAP1, LURAP1, LUZP1, LY9, LYPLA2, LYPLAL1, LYSMD1, MAB21L3, MACF1, MACO1, MAEL, MAGI3, MAGOH, MAN1A2, MAN1C1, MANEAL, MAP3K6, MAP7D1, MAPKAPK2, MARCKSL1, MARK1, MAST2, MATN1, MCL1, MCOLN2, MCOLN3, MDM4, MEAF6, MECR, MED18, MED8, MEF2D, METTL13, METTL18, METTL25B, MEX3A, MFSD2A, MGST3, MIA3, MIER1, MIGA1, MINDY1, MIXL1, MKNK1, MLLT11, MMACHC, MNDA, MNMIP1, MOB3C, MOV10, MPC2, MPL, MPZ, MPZL1, MR1, MROH7, MROH9, MRPL24, MRPL37, MRPL9, MRPS14, MRPS15, MRPS21, MSH4, MSTO1, MTF1, MTF2, MTFR1L, MTMR11, MTX1, MUC1, MUTYH, MYBPH, MYBPHL, MYCBP, MYCL, MYOC, MYOG, MYOM3, MYSM1, NASP, NAV1, NAXE, NBPF10, NBPF11, NBPF14, NBPF15, NBPF3, NBPF4, NBPF6, NBPF9, NCDN, NCF2, NCMAP, NCSTN, NDC1, NDUFS2, NDUFS5, NECTIN4, NEGR1, NEK2, NEK7, NENF, NES, NEXN, NFASC, NFIA, NFYC, NGF, NHLH1, NHLH2, NHSL3, NIBAN1, NIPAL3, NIT1, NKAIN1, NME7, NMNAT2, NOS1AP, NOTCH2, NPHS2, NPL, NPR1, NR0B2, NR1I3, NR5A2, NRAS, NRDC, NSL1, NSUN4, NT5C1A, NTMT2, NTNG1, NTRK1, NUAK2, NUCKS1, NUDC, NUDT17, NUF2, NUP210L, NVL, OAZ3, ODF2L, ODR4, OLFM3, OLFML2B, OLFML3, OMA1, OPRD1, OPTC, OR10J1, OR10J5, OR10K1, OR10K2, OR10R2, OR10T2, OR10X1, OR10Z1, OR6K2, OR6K3, OR6K6, OR6N1, OR6N2, OR6P1, OR6Y1, ORC1, OSBPL9, OSCP1, OTUD7B, OVGP1, OXCT2, P3H1, PABPC4, PACC1, PAFAH2, PALMD, PAPPA2, PAQR6, PAQR7, PARP1, PARS2, PATJ, PBX1, PBXIP1, PCP4L1, PCSK9, PDC, PDE4B, PDE4DIP, PDIK1L, PDZK1, PDZK1IP1, PEA15, PEAR1, PEF1, PEX11B, PEX19, PFDN2, PFKFB2, PGLYRP3, PGLYRP4, PGM1, PHACTR4, PHC2, PHGDH, PHLDA3, PHTF1, PI4KB, PIAS3, PIGC, PIGK, PIGM, PIGR, PIGV, PIK3C2B, PIK3R3, PIP5K1A, PITHD1, PKLR, PKN2, PKP1, PLA2G4A, PLEKHA6, PLEKHO1, PLK3, PLPP3, PLPPR4, PLPPR5, PLXNA2, PM20D1, PMF1, PMF1-BGLAP, PMVK, PNRC2, PODN, POGK, POGZ, POLR3C, POLR3GL, POMGNT1, POU2F1, POU3F1, POU5F1B, PPCS, PPFIA4, PPIAL4A, PPIAL4C, PPIAL4D, PPIAL4E, PPIAL4F, PPIAL4G, PPIE, PPIH, PPM1J, PPOX, PPP1R12B, PPP1R15B, PPP1R8, PPP2R5A, PPT1, PRCC, PRDX1, PRDX6, PRELP, PRG4, PRKAA2, PRKAB2, PRKACB, PRMT6, PROK1, PROX1, PRPF3, PRPF38A, PRPF38B, PRR9, PRRC2C, PRRX1, PRUNE1, PSEN2, PSMA5, PSMB2, PSMB4, PSMD4, PSRC1, PTAFR, PTBP2, PTCH2, PTGER3, PTGFR, PTGFRN, PTGS2, PTP4A2, PTPN14, PTPN22, PTPN7, PTPRC, PTPRF, PTPRU, PUM1, PYCR2, PYGO2, PYHIN1, QSOX1, RAB13, RAB25, RAB29, RAB3B, RAB3GAP2, RAB42, RABGAP1L, RABGGTB, RABIF, RAD54L, RALGPS2, RAP1A, RAP1GAP, RASAL2, RASSF5, RAVER2, RBBP4, RBBP5, RBM15, RBM8A, RBMXL1, RC3H1, RCAN3, RCC1, RCOR3, RCSD1, RD3, REG4, REN, RFX5, RGL1, RGS1, RGS13, RGS16, RGS18, RGS2, RGS21, RGS4, RGS5, RGS8, RGSL1, RHBDL2, RHBG, RHCE, RHD, RHEX, RHOC, RIIAD1, RIMKLA, RIMS3, RIT1, RLF, RNASEL, RNF11, RNF115, RNF19B, RNF2, RNF220, RNPC3, RNPEP, RO60, ROR1, RORC, RPA2, RPAP2, RPE65, RPF1, RPL11, RPL5, RPRD2, RPS27, RPS6KA1, RPS6KC1, RPS8, RPTN, RRAGC, RRP15, RSBN1, RSPO1, RSRP1, RTCA, RUMY1, RUMY2, RUMY4, RUNX3, RUSC1, RWDD3, RXFP4, RXRG, S100A1, S100A10, S100A11, S100A12, S100A13, S100A14, S100A16, S100A2, S100A3, S100A4, S100A5, S100A6, S100A7, S100A7A, S100A8, S100A9, S100PBP, S1PR1, SAMD13, SASS6, SCAMP3, SCMH1, SCNM1, SCP2, SCYL3, SDC3, SDE2, SDHC, SEC16B, SEC22B, SELE, SELENBP1, SELENON, SELL, SELP, SEMA4A, SEMA6C, SERBP1, SERINC2, SERPINC1, SERTAD4, SESN2, SETDB1, SF3A3, SF3B4, SFN, SFPQ, SFT2D2, SGIP1, SH2D1B, SH2D2A, SH2D5, SH3BGRL3, SH3GLB1, SHC1, SHCBP1L, SHE, SHISA4, SHISAL2A, SIKE1, SLAMF1, SLAMF6, SLAMF7, SLAMF8, SLAMF9, SLC16A1, SLC16A4, SLC19A2, SLC1A7, SLC22A15, SLC25A24, SLC25A44, SLC26A9, SLC27A3, SLC2A1, SLC30A1, SLC30A10, SLC30A2, SLC30A7, SLC35A3, SLC35D1, SLC39A1, SLC41A1, SLC44A3, SLC44A5, SLC45A3, SLC50A1, SLC5A9, SLC60A1, SLC6A17, SLC6A9, SLC71A1, SLC9A1, SLC9C2, SLFNL1, SMAP2, SMCP, SMG5, SMG7, SMIM12, SMPDL3B, SMYD2, SNAPIN, SNIP1, SNRNP40, SNRPE, SNX27, SNX7, SOAT1, SORT1, SOX13, SPAG17, SPATA17, SPATA45, SPATA46, SPATA6, SPOCD1, SPRR1A, SPRR1B, SPRR2A, SPRR2B, SPRR2D, SPRR2E, SPRR2F, SPRR2G, SPRR3, SPRR4, SPTA1, SRGAP2, SRGAP2B, SRP9, SRRM1, SRSF10, SRSF11, SRSF4, SSBP3, SSR2, SSX2IP, ST3GAL3, ST6GALNAC3, ST6GALNAC5, ST7L, STIL, STK40, STMN1, STPG1, STRIP1, STUM, STX12, STX6, STXBP3, SUCO, SUSD4, SV2A, SVBP, SWT1, SYCP1, SYDE2, SYF2, SYNC, SYPL2, SYT11, SYT14, SYT2, SYT6, SYTL1, SZT2, TACSTD2, TADA1, TAF12, TAF13, TAF1A, TAFA3, TAGLN2, TAL1, TARS2, TATDN3, TBX15, TBX19, TCEA3, TCEANC2, TCHH, TCHHL1, TDRD10, TDRD5, TDRKH, TEDDM1, TEKT2, TENT5B, TENT5C, TESK2, TEX35, TEX38, TFAP2E, TGFB2, TGFBR3, THBS3, THEM4, THEM5, THEMIS2, THRAP3, TIE1, TIMM17A, TINAGL1, TIPE2, TIPRL, TLCD4, TLCD4-RWDD3, TLR5, TM2D1, TMCC2, TMCO1, TMCO2, TMED5, TMEM125, TMEM167B, TMEM183A, TMEM200B, TMEM222, TMEM234, TMEM35B, TMEM39B, TMEM50A, TMEM53, TMEM54, TMEM59, TMEM61, TMEM63A, TMEM69, TMEM79, TMEM81, TMEM9, TMOD4, TNFAIP8L2-SCNM1, TNFSF18, TNFSF4, TNN, TNNI1, TNNI3K, TNNT2, TNR, TOE1, TOMM40L, TOR1AIP1, TOR1AIP2, TOR3A, TP53BP2, TPM3, TPR, TRAF3IP3, TRAF5, TRAPPC3, TRIM33, TRIM45, TRIM46, TRIM62, TRIM63, TRIT1, TRMT13, TRMT1L, TRNAU1AP, TRNP1, TSACC, TSEN15, TSHB, TSLIG1, TSPAN1, TSPAN2, TSSK3, TSTD1, TTC22, TTC24, TTC39A, TTC4, TTF2, TTLL7, TUFT1, TUT4, TXLNA, TXNDC12, TXNIP, TYW3, UAP1, UBAP2L, UBE2Q1, UBE2T, UBE2U, UBL4B, UBQLN4, UBXN11, UCHL5, UCK2, UFC1, UHMK1, UQCRH, UROD, USF1, USH2A, USP1, USP21, USP24, USP33, USP48, UTP11, UTP25, VAMP4, VANGL1, VANGL2, VASH2, VAV3, VCAM1, VHLL, VPS45, VPS72, VSIG8, VTCN1, WARS2, WASF2, WDR26, WDR3, WDR47, WDR77, WDTC1, WLS, WNT2B, WNT4, XCL1, XCL2, XKR8, XPR1, YARS1, YBX1, YIPF1, YOD1, YRDC, YTHDF2, YY1AP1, ZBED6, ZBTB37, ZBTB40, ZBTB41, ZBTB7B, ZBTB8A, ZBTB8B, ZC3H11A, ZC3H12A, ZCCHC17, ZDHHC18, ZFP69, ZFP69B, ZFYVE9, ZMPSTE24, ZMYM1, ZMYM4, ZMYM6, ZMYND12, ZNF281, ZNF326, ZNF362, ZNF436, ZNF593, ZNF644, ZNF648, ZNF683, ZNF684, ZNF687, ZNF691, ZNF697, ZNHIT6, ZRANB2, ZSCAN20, ZSWIM5, ZYG11A, ZYG11B, ZZZ3

Column: 41421_2024_742_MOESM2_ESM.xlsx-Supplenebtary_Table_2d-12q21_2
Genes (5): BBS10, CSRP2, E2F7, OSBPL8, ZDHHC17

Column: 41421_2024_742_MOESM2_ESM.xlsx-Supplenebtary_Table_2d-3q26_1
Genes (283): A4GNT, AADAC, AADACL2, ABTB1, ACAD11, ACAD9, ACP3, ADCY5, ADPRH, AGTR1, ALDH1L1, ALG1L2, AMOTL2, ANAPC13, ANKUB1, ARGFX, ARHGAP31, ARHGEF26, ARL14, ARMC8, ASTE1, ATP1B3, ATP2C1, ATP6V1A, ATR, B3GALNT1, B4GALT4, BCHE, BFSP2, C3orf22, C3orf80, CASR, CCDC14, CCDC191, CCNL1, CD80, CD86, CDV3, CEP63, CEP70, CFAP100, CFAP91, CFAP92, CHCHD6, CHST13, CHST2, CLDN18, CLRN1, CLSTN2, CNBP, COL6A5, COL6A6, COMMD2, COPB2, COPG1, COX17, CP, CPA3, CPB1, CPNE4, CSTA, DBR1, DHX36, DIPK2A, DNAJB8, DNAJC13, DRD3, DTX3L, DZIP1L, EAF2, EEFSEC, EFCAB12, EFCC1, EIF2A, EPHB1, ERICH6, ESYT3, FAIM, FAM162A, FBXO40, FOXL2, FOXL2NB, FSTL1, GAP43, GATA2, GFM1, GK5, GMPS, GOLGB1, GP9, GPR149, GPR156, GPR171, GPR87, GRAMD1C, GRK7, GSK3B, GTF2E1, GYG1, H1-10, H1-8, HACD2, HCLS1, HEG1, HGD, HLTF, HMCES, HPS3, HSPBAP1, IFT122, IFT80, IGSF10, IGSF11, IL12A, IL20RB, ILDR1, IQCB1, IQCJ, IQCJ-SCHIP1, ISY1, ISY1-RAB43, ITGB5, KALRN, KBTBD12, KCNAB1, KLF15, KPNA1, KPNA4, KY, LEKR1, LRRC58, LSAMP, LXN, MBD4, MBNL1, MCM2, MED12L, MFSD1, MGLL, MISO1, MIX23, MLF1, MME, MRAS, MRPL3, MRPS22, MSL2, MUC13, MYLK, NAA50, NCK1, NDUFB4, NEK11, NMD3, NME9, NMNAT3, NPHP3, NR1I2, NUDT16, OSBPL11, OTOL1, P2RY1, P2RY12, P2RY13, P2RY14, PAQR9, PARP14, PARP15, PARP9, PCCB, PCOLCE2, PDIA5, PFN2, PIK3CB, PIK3R4, PLA1A, PLCH1, PLOD2, PLS1, PLSCR1, PLSCR2, PLSCR4, PLSCR5, PLXNA1, PLXND1, PODXL2, POGLUT1, POLQ, POPDC2, PPM1L, PPP2R3A, PRR23A, PRR23B, PRR23C, PTX3, PXYLP1, QTRT2, RAB43, RAB6B, RAB7A, RABL3, RAP2B, RARRES1, RASA2, RBP1, RBP2, RHO, RNF13, RNF7, ROPN1, ROPN1B, RPN1, RSRC1, RUVBL1, RYK, SCHIP1, SEC22A, SEC61A1, SELENOT, SEMA5B, SERP1, SHOX2, SI, SIAH2, SIDT1, SLC12A8, SLC15A2, SLC25A36, SLC33A1, SLC35G2, SLC41A3, SLC49A4, SLC9A9, SLCO2A1, SLITRK3, SMC4, SNX4, SOX14, SPSB4, SPTSSB, SRPRB, SSR3, STAG1, STXBP5L, SUCNR1, TEX55, TF, TFDP2, TIGIT, TIMMDC1, TIPARP, TM4SF1, TM4SF18, TM4SF4, TMCC1, TMEM108, TMEM39A, TOPBP1, TPRA1, TRH, TRIM42, TRIM59, TRPC1, TSC22D2, TXNRD3, U2SURP, UBA5, UMPS, UPK1B, UROC1, USF3, VEPH1, WDR5B, WWTR1, XRN1, ZBTB20, ZBTB38, ZDHHC23, ZIC1, ZIC4, ZNF148, ZNF80, ZXDC

Column: 41421_2024_742_MOESM2_ESM.xlsx-Supplenebtary_Table_2d-2q37_3
Genes (227): AAMP, ABCA12, ABCB6, ACADL, ACKR3, ACSL3, AGAP1, AGFG1, AGXT, ALPG, ALPI, ALPP, ANKMY1, ANKZF1, ANO7, AP1S3, AQP12A, AQP12B, ARL4C, ARMC9, ARPC2, ASB1, ASB18, ASIC4, ATG16L1, ATG4B, ATG9A, ATIC, B3GNT7, BARD1, BCS1L, BOK, C2orf72, CAB39, CAPN10, CATIP, CCL20, CDK5R2, CFAP65, CHPF, CHRND, CHRNG, CNOT9, CNPPD1, COL4A3, COL4A4, COL6A3, COPS7B, COPS8, COPS9, CPS1, CRYBA2, CTDSP1, CUL3, CXCR1, CXCR2, CYP27A1, D2HGDH, DAW1, DES, DGKD, DIS3L2, DNAJB2, DNER, DNPEP, DOCK10, DRC11, DTYMK, DUSP28, ECEL1, EFHD1, EIF4E2, EPHA4, ERBB4, ESPNL, FAM124B, FARP2, FARSB, FBXO36, FEV, FN1, GAL3ST2, GBX2, GIGYF2, GLB1L, GMPPA, GPBAR1, GPC1, GPR35, GPR55, HDAC4, HDLBP, HES6, HJURP, HTR2B, IFT54, IGFBP2, IGFBP5, IHH, IKZF2, ILKAP, ING5, INHA, INPP5D, IRS1, ITM2C, KANSL1L, KCNE4, KCNJ13, KIF1A, KLHL30, LANCL1, LRRFIP1, MAB21L4, MAP2, MFF, MLPH, MOGAT1, MREG, MRPL44, MSL3B, MTERF4, MYL1, NDUFA10, NEU2, NEU4, NGEF, NHEJ1, NMUR1, NPPC, NUCLEOLIN, NYAP2, OBSL1, OR6B2, OR6B3, OTOS, PASK, PAX3, PDCD1, PDE6D, PECR, PER2, PID1, PLCD4, PNKD, PPP1R7, PRKAG3, PRLH, PRR21, PRSS56, PSMD1, PTMA, PTPRN, RAB17, RAMP1, RBM44, RESP18, RETREG2, RHBDD1, RNF25, RNPEPL1, RPE, RPL37A, RUFY4, SAG, SCG2, SCLY, SERPINE2, SGPP2, SH3BP4, SLC11A1, SLC16A14, SLC19A3, SLC23A3, SLC4A3, SMARCAL1, SNED1, SNORC, SP100, SP110, SP140, SP140L, SPAG16, SPATA3, SPEG, SPHKAP, SPP2, STK11IP, STK16, STK25, STK36, TEX44, THAP4, TIGD1, TM4SF20, TMBIM1, TMEM169, TMEM198, TNP1, TNS1, TRIP12, TRPM8, TTLL4, TUBA4A, TUBA4B, TWIST2, UBE2F, UGT1A1, UGT1A10, UGT1A3, UGT1A4, UGT1A5, UGT1A6, UGT1A7, UGT1A8, UGT1A9, UNC80, USP37, USP40, VIL1, VWC2L, WDFY1, WNT10A, WNT6, XRCC5, ZFAND2B, ZNF142

Column: 41421_2024_742_MOESM2_ESM.xlsx-Supplenebtary_Table_2d-6q21
Genes (15): AFG1L, AK9, ARMC2, CD164, CEP57L1, FOXO3, MICAL1, NR2E1, OSTM1, PPIL6, SEC63, SESN1, SMPD2, SNX3, ZBTB24

Column: 41421_2024_742_MOESM2_ESM.xlsx-Supplenebtary_Table_2d-6q22_31
Genes (24): C6orf58, CENPW, CLVS2, ECHDC1, FABP7, HDDC2, HEY2, HINT3, HSF2, KIAA0408, MTCL3, NCOA7, NKAIN2, PKIB, PTPRK, RNF146, RNF217, RSPO3, SERINC1, SMPDL3A, THEMIS, TPD52L1, TRDN, TRMT11

Column: 41421_2024_742_MOESM2_ESM.xlsx-Supplenebtary_Table_2d-6q15
Genes (45): AKIRIN2, BCKDHB, C6orf163, CEP162, CFAP206, CGA, CNR1, CYB5R4, DOP1A, ELOVL4, GJB7, HMGN3, HTR1B, HTR1E, IBTK, IMPG1, IRAK1BP1, LCA5, ME1, MRAP2, NT5E, ORC3, PGM3, PHIP, PM20D2, PNRC1, PRSS35, RARS2, RIPPLY2, RNGTT, RWDD2A, SH3BGRL2, SLC35A1, SMIM8, SNAP91, SNX14, SPACA1, SRSF12, SYNCRIP, TBX18, TENT5A, TPBG, TTK, UBE3D, ZNF292

Column: 41421_2024_742_MOESM2_ESM.xlsx-Supplenebtary_Table_2d-11q13_1
Genes (168): ACTN3, AHNAK, ARL2, ASRGL1, ATG2A, ATL3, B3GAT3, BAD, BANF1, BATF2, BBS1, BRMS1, BSCL2, C11orf68, C11orf86, CAPN1, CATSPER1, CATSPERZ, CCDC85B, CCDC87, CCDC88B, CCS, CD248, CDC42BPG, CDC42EP2, CDCA5, CFL1, CHRM1, CNIH2, COX8A, CSKMT, CST6, CTSF, CTSW, DNAJC4, DPF2, DPP3, DRAP1, EEF1G, EFEMP2, EHBP1L1, EHD1, EIF1AD, EML3, ESRRA, FAM89B, FAU, FERMT3, FIBP, FKBP2, FLRT1, FOSL1, FRMD8, GAL3ST3, GANAB, GNG3, GPHA2, GPR137, HNRNPUL2, INTS5, KAT5, KCNK4, KCNK7, KLC2, LGALS12, LRFN4, LRRN4CL, LTBP3, MACROD1, MAJIN, MAP3K11, MAP4K2, MARK2, MEN1, MRPL11, MRPL49, MTA2, MUS81, NAA40, NAALADL1, NPAS4, NRXN2, NUDT22, NXF1, OTUB1, OVOL1, PACS1, PC, PCNX3, PELI3, PLAAT2, PLAAT3, PLAAT4, PLAAT5, PLCB3, POLA2, POLR2G, PPP1R14B, PPP2R5B, PRDX5, PYGM, RAB1B, RASGRP2, RBM14, RBM14-RBM4, RBM4, RBM4B, RCE1, RCOR2, RELA, RIN1, RNASEH2C, ROM1, RPS6KA4, RTN3, SAC3D1, SART1, SCGB1A1, SCGB1D2, SCGB1D4, SCGB2A1, SCGB2A2, SCYL1, SF1, SF3B2, SIPA1, SLC22A10, SLC22A11, SLC22A12, SLC22A24, SLC22A25, SLC22A6, SLC22A8, SLC22A9, SLC25A45, SLC29A2, SLC3A2, SNX15, SNX32, SPDYC, SPINDOC, SPTBN2, STIP1, STX5, SYVN1, TAF6L, TIGD3, TM7SF2, TMEM151A, TMEM179B, TMEM223, TOP6BL, TRMT112, TRPT1, TSGA10IP, TTC9C, TUT1, UBXN1, UQCC3, VEGFB, WDR74, YIF1A, ZBTB3, ZDHHC24, ZFPL1, ZFTA, ZNHIT2, ZNRD2

Column: 41421_2024_742_MOESM2_ESM.xlsx-Supplenebtary_Table_2d-6q21_1
Genes (19): AMD1, CCN6, COL10A1, FAM229B, FRK, FYN, GTF3C6, HDAC2, HS3ST5, LAMA4, MARCKS, NT5DC1, REV3L, RFPL4B, RPF2, SLC16A10, SLC60A2, TRAF3IP2, TUBE1

Column: 41421_2024_742_MOESM2_ESM.xlsx-Supplenebtary_Table_2d-17q25_3
Genes (305): AANAT, ABCA10, ABCA5, ABCA6, ABCA8, ABCA9, ACE, ACOX1, ACTG1, AFMID, ALYREF, AMZ2, ANAPC11, APOH, APPBP2, ARHGDIA, ARL16, ARMC7, ARSG, ASPSCR1, ATP5PD, AXIN2, BAHCC1, BAIAP2, BCAS3, BIRC5, BPTF, BRIP1, BTBD17, C17orf58, C1QTNF1, CA4, CACNG1, CACNG4, CACNG5, CANT1, CARD14, CASKIN2, CBX2, CBX4, CBX8, CCDC137, CCDC40, CCDC47, CCDC57, CD300A, CD300C, CD300E, CD300LB, CD300LD, CD300LF, CD7, CD79B, CDC42EP4, CDK3, CDR2L, CEP112, CEP95, CHCT1, CHMP6, CLTC, COG1, CPSF4L, CSH1, CSH2, CSHL1, CSNK1D, CUEDC1, CYB561, CYBC1, CYGB, CYTH1, DCAF7, DCXR, DDX42, DDX5, DHX40, DNAH17, DNAI2, DUS1L, DYNLL2, EFCAB3, EIF4A3, ENDOV, ENGASE, ENPP7, EPX, ERLN, ERN1, EVPL, EXOC7, FAAP100, FADS6, FAM20A, FASN, FBF1, FDXR, FN3K, FN3KRP, FOXJ1, FOXK2, FSCN2, FTSJ3, GAA, GALK1, GALR2, GCGR, GDPD1, GGA3, GH1, GH2, GNA13, GPR142, GPRC5C, GPS1, GRB2, GRIN2C, H3-3B, HEATR6, HELZ, HEXD, HGS, HID1, HSF5, ICAM2, IL40, INTS2, ITGB4, JMJD6, JPT1, KCNH6, KCNJ16, KCNJ2, KCTD2, KIF19, KPNA2, LGALS3BP, LIMD2, LLGL2, LMTK1, LPO, LRRC37A3, LRRC45, MAFG, MAP2K6, MAP3K3, MCRIP1, MED13, METRNL, METTL23, METTL2A, MFSD11, MGAT5B, MIF4GD, MILR1, MKS1, MPO, MRC2, MRPL12, MRPL38, MRPL58, MRPS23, MRPS7, MSI2, MTMR4, MTNAP1, MXRA7, MYADML2, MYO15B, NACA2, NARF, NAT9, NDUFAF8, NHERF1, NOL11, NOTUM, NPB, NPLOC4, NPTX1, NT5C, NUP85, OGFOD3, OR4D1, OR4D2, OTOP2, OTOP3, OXLD1, P4HB, PCYT2, PDE6G, PECAM1, PGS1, PITPNC1, POLG2, PPM1D, PPM1E, PPP1R27, PRCD, PRKAR1A, PRKCA, PRPSAP1, PRR11, PRR29, PSMC5, PSMD12, PTRH2, PVALEF, PYCR1, QRICH2, QTGAL, RAB37, RAB40B, RAC3, RAD51C, RBFOX3, RECQL5, RFNG, RGS9, RHBDF2, RNF157, RNF213, RNF43, RNFT1, RPL38, RPS6KB1, RPTOR, SAP30BP, SCN4A, SDK2, SEC14L1, SECTM1, SEPTIN4, SGSH, SIRT7, SKA2, SLC16A3, SLC16A5, SLC16A6, SLC25A10, SLC25A19, SLC26A11, SLC38A10, SLC38A12, SLC39A11, SMARCD2, SMG8, SMIM5, SMURF2, SOCS3, SOX9, SPHK1, SRP68, SRSF1, SRSF2, SSTR2, ST6GALNAC1, ST6GALNAC2, STRADA, SUMO2, SUPT4H1, SYNGR2, TACO1, TANC2, TBC1D16, TBCD, TBX2, TBX4, TEN1, TEPSIN, TEX14, TEX19, TEX2, TIMP2, TK1, TLK2, TMC6, TMC8, TMEM235, TMEM94, TNRC6C, TRIM37, TRIM47, TRIM65, TSEN54, TSPAN10, TSPOAP1, TTYH2, TUBD1, UBALD2, UBE2O, UNC13D, UNK, USH1G, USP32, USP36, UTS2R, VCF1, VEZF1, VMP1, WBP2, WDR45B, WIPI1, YPEL2, ZACN, ZNF750

Column: 41421_2024_742_MOESM2_ESM.xlsx-Supplenebtary_Table_2d-17q12_1
Genes (8): CCL3L1, CCL3L3, CCL4, CCL4L1, CCL4L2, TBC1D3B, TBC1D3C, TBC1D3H

Column: 41421_2024_742_MOESM2_ESM.xlsx-Supplenebtary_Table_2d-4q22_1
Genes (223): ABCE1, ABCG2, ABHD18, ABRAXAS1, ADAD1, ADH1A, ADH1B, ADH1C, ADH4, ADH5, ADH6, ADH7, AFF1, AFG2A, AIMP1, ALPK1, ANAPC10, ANK2, ANKRD50, ANTXR2, ANXA3, ANXA5, AP1AR, ARHGAP24, ARHGEF38, ARLN, ARSJ, ATOH1, BANK1, BBS12, BBS7, BDH2, BLTP1, BMP2K, BMP3, BMPR1B, C4orf17, C4orf33, C4orf36, CAMK2D, CASP6, CCNA2, CCSER1, CDS1, CENPE, CFAP299, CFI, CISD2, CLGN, COL25A1, COPS4, COQ2, CXXC4, CYP2U1, DAPP1, DDIT4L, DKK2, DMP1, DNAJB14, DSPP, EGF, EIF4E, ELF2, ELMOD2, ELOVL6, EMCN, ENOPH1, ENPEP, ETNPPL, EXOSC9, FABP2, FAM13A, FAM241A, FAT4, FGF2, FGF5, FRAS1, FREM3, GAB1, GAR1, GK2, GPRIN3, GRID2, GSTCD, GYPA, GYPB, GYPE, H2AZ1, HADH, HELQ, HERC3, HERC5, HERC6, HHIP, HNRNPD, HNRNPDL, HPGDS, HPSE, HSD17B11, HSD17B13, HSPA4L, IBSP, IL15, IL2, IL21, INPP4B, INTS12, INTU, JADE1, KLHL8, LAMTOR3, LARP1B, LARP7, LEF1, LIN54, LRIT3, MAD2L1, MAML3, MANBA, MAPK10, MCUB, MEPE, METAP1, METTL14, MFSD8, MGARP, MGST2, MMRN1, MRPS18C, MTTP, MYOZ2, NAA11, NAA15, NAP1L5, NDNF, NDST3, NDST4, NDUFC1, NEUROG2, NFKB1, NKX6-1, NOAZFP, NOCT, NPNT, NUDT6, NUDT9, OSTC, OTUD4, PABPC4L, PAPSS1, PAQR3, PCDH10, PCDH18, PDE5A, PDHA2, PDLIM5, PGRMC2, PIGY, PITX2, PKD2, PLA2G12A, PLAC8, PLK4, PPA2, PPM1K, PPP3CA, PRDM5, PRDM8, PRKG2, PRSS12, PTPN13, QRFPR, RAB33B, RAP1GDS1, RASGEF1B, RNF150, RPL34, RRH, SCD5, SCLT1, SCOC, SEC24B, SEC24D, SEC31A, SETD7, SGMS2, SLC10A6, SLC25A31, SLC39A8, SLC7A11, SLC9B1, SLC9B2, SMAD1, SMARCA5, SMARCAD1, SMIM43, SNCA, SPARCL1, SPP1, SPRY1, STPG2, SYNPO2, TACR3, TBC1D9, TBCK, TET2, THAP9, TIFA, TIGD2, TMEM150C, TNIP3, TRAM1L1, TRMT10A, TRPC3, TSPAN5, UBE2D3, UCP1, UGT8, UNC5C, USP38, USP53, WDFY3, ZGRF1

Column: 41421_2024_742_MOESM2_ESM.xlsx-Supplenebtary_Table_2d-8p23_3
Genes (10): ARHGEF10, CLN8, DLGAP2, ERICH1, FBXO25, KBTBD11, MYOM2, OR4F21, TDRP, ZNF596

Column: 41421_2024_742_MOESM2_ESM.xlsx-Supplenebtary_Table_2d-4p16_3
Genes (28): ATP5ME, CPLX1, CTBP1, DGKQ, FAM53A, FGFR3, FGFRL1, GAK, IDUA, LETM1, MAEA, MYL5, NSD2, PCGF3, PDE6B, PIGG, RNF212, SLBP, SLC26A1, SLC49A3, SPON2, TACC3, TMEM129, TMEM175, UVSSA, ZNF141, ZNF721, ZNF732

Column: 41421_2024_742_MOESM2_ESM.xlsx-Supplenebtary_Table_2d-21q22_3
Genes (44): ADARB1, AIRE, C21orf58, CFAP410, COL18A1, COL6A1, COL6A2, DIP2A, FTCD, ITGB2, KRTAP10-1, KRTAP10-10, KRTAP10-11, KRTAP10-12, KRTAP10-2, KRTAP10-3, KRTAP10-4, KRTAP10-5, KRTAP10-6, KRTAP10-7, KRTAP10-8, KRTAP10-9, KRTAP12-1, KRTAP12-2, KRTAP12-3, KRTAP12-4, LRRC3, LSS, MCM3AP, PCBP3, PCNT, PFKL, POFUT2, PRMT2, PTTG1IP, S100B, SLC19A1, SLX9, SPATC1L, SUMO3, TRPM2, TSPEAR, UBE2G2, YBEY

Column: 41421_2024_742_MOESM2_ESM.xlsx-Supplenebtary_Table_2d-8p12
Genes (10): DUSP26, KCNU1, MAK16, NRG1, POFUT3, PURG, RNF122, TTI2, UNC5D, WRN

Column: 41421_2024_742_MOESM2_ESM.xlsx-Supplenebtary_Table_2d-19p13_11
Genes (70): ARMC6, ATP13A1, BORCS8, BORCS8-MEF2B, CERS1, CILP2, COMP, COPE, CRLF1, CRTC1, DDX49, GATAD2A, GDF1, GMIP, HAPLN4, HOMER3, KLHL26, LPAR2, MAU2, MEF2B, NCAN, NDUFA13, NR2C2AP, PBX4, REX1BD, RFXANK, RPSA2, SLC25A42, SUGP1, SUGP2, TM6SF2, TMEM161A, TMEM59L, TSSK6, UBA52, UPF1, YJEFN3, ZNF100, ZNF101, ZNF14, ZNF208, ZNF253, ZNF254, ZNF257, ZNF429, ZNF43, ZNF430, ZNF431, ZNF486, ZNF492, ZNF493, ZNF506, ZNF626, ZNF675, ZNF676, ZNF681, ZNF682, ZNF708, ZNF714, ZNF724, ZNF726, ZNF729, ZNF737, ZNF738, ZNF85, ZNF90, ZNF91, ZNF93, ZNF98, ZNF99

Column: 41421_2024_742_MOESM2_ESM.xlsx-Supplenebtary_Table_2d-16q12_1
Genes (8): ADCY7, BRD7, CYLD, NKD1, NOD2, SALL1, SNX20, TENT4B

Column: 41421_2024_742_MOESM2_ESM.xlsx-Supplenebtary_Table_2d-17p11_2_3
Genes (12): ADORA2B, CENPV, LRRC75A, NCOR1, PIGL, TBC1D26, TRPV2, TTC19, UBB, ZNF287, ZNF624, ZSWIM7

Column: 41421_2024_742_MOESM2_ESM.xlsx-Supplenebtary_Table_2d-6p24_3
Genes (44): BLOC1S5, BMP6, BPHL, C6orf52, CAGE1, CDYL, DSP, ECI2, EEF1E1, ELOVL2, F13A1, FAM217A, FAM50B, FARS2, GCM2, GCNT2, LY86, LYRM4, MAK, NQO2, NRN1, PAK1IP1, PPP1R3G, PRP4K, PSMG4, PXDC1, RIOK1, RIPK1, RPP40, RREB1, SERPINB1, SERPINB6, SERPINB9, SLC22A23, SLC35B3, SNRNP48, SSR1, SYCP2L, TFAP2A, TMEM14B, TMEM14C, TUBB2A, TUBB2B, TXNDC5

Column: 41421_2024_742_MOESM2_ESM.xlsx-Supplenebtary_Table_2d-6q24_2
Genes (129): ABRACL, ADAT2, ADGB, ADGRG6, AHI1, AIG1, AKAP12, ALDH8A1, ARFGEF3, ARID1B, BCLAF1, CCDC170, CCDC28A, CCN2, CITED2, CLDN20, CNKSR3, DCPH1, DYNLT1, ECT2L, ENPP1, EPM2A, ESR1, EYA4, EZR, FBXO30, FBXO5, FNDC1, FUCA2, GINM1, GRM1, GTF2H5, HBS1L, HEBP2, HECA, HIVEP2, IFNGR1, IL20RA, IL22RA2, IPCEF1, IYD, KATNA1, LATS1, LRP11, LTV1, MAP3K5, MAP7, MOXD1, MTFR2, MTHFD1L, MTRF1L, MYB, MYCT1, NHSL1, NMBR, NOX3, NUP43, OLIG3, OPRM1, PBOV1, PCMT1, PDE7B, PERP, PEX3, PEX7, PHACTR2, PLAGL1, PLEKHG1, PPIL4, PPP1R14C, RAB32, RAET1E, RAET1G, RAET1L, REPS1, RGS17, RMND1, RPS12, RSPH3, SAMD5, SASH1, SCAF8, SERAC1, SF3B5, SGK1, SHPRH, SLC18B1, SLC2A12, SLC35D3, SNX9, SOD2, STX11, STX7, STXBP5, SUMO4, SYNE1, SYNJ2, SYTL3, TAAR1, TAAR2, TAAR5, TAAR6, TAAR8, TAAR9, TAB2, TAGAP, TBPL1, TCF21, TFB1M, TIAM2, TMEM181, TMEM242, TNFAIP3, TULP4, TXLNB, ULBP1, ULBP2, ULBP3, UST, UTRN, VIP, VNN1, VNN2, VTA1, WTAP, ZBTB2, ZC2HC1B, ZC3H12D, ZDHHC14
